Paper: PMC10897518 (part 1 of 3)
Source: Rummagene, which extracts columns of genes from supplementary tables. Genes are given as human symbols even where the study used another organism, and not in the table's order.

Column: main.nxml-Table_1-MR_results_in_this_study
Genes (10): KCNH2 VKORC1 CETP CLEC12A NPR2 ADORA2B EDNRA ALDH2 OPRL1 SORT1

Column: mmc5.xlsx-Table_S6-Unnamed_2
Genes (84): TMEM106B WDR24 TTLL6 ALDH16A1 IRAK1BP1 APIP MARK3 WBP2NL CDK2AP1 ABO EDEM3 SPDYE5 ATF5 DHRS11 NIPSNAP3A HSD17B12 PSRC1 SCFD1 CETP ARSA WASHC3 NMT1 GTF2I ADORA2B MTRFR EDNRA REEP2 WDR73 MTHFS NMB RNF123 SKIC2 PROZ HLA-A USP36 TREX1 GMPPB SORT1 ECI2 HMBS ATP6V1G2 KCNH2 DAGLB ALDH2 ZSWIM7 MAST2 MAMSTR DCAF16 SLC5A11 HAGHL NLRC3 DTD1 PACRG CIAO3 TESK2 DNAH10 TMEM225B BEAN1 SLC35D4 UBE2Z ARHGAP42 DZANK1 ORC4 FMN1 DCAKD MARCHF2 HLA-C TRMT61B MYO19 KHK ATF1 REEP1 STEAP1B FAM120B C6orf163 VKORC1 CDH13 PLPP2 VPREB3 NPC1 PRSS53 SGIP1 BACE2 ILRUN

Column: mmc6.xlsx-Table_S7-Unnamed_1; mmc8.xlsx-Table_S9-Unnamed_1
Genes (2234): NOMO3 LBX2 TMC2 TRPM6 ACVRL1 CEACAM21 FOLR3 MUC4 CRTAC1 C1orf174 TAFA1 DLG5 CD93 SERTAD3 MTHFR CTDP1 SERPINB10 FAIM2 HMBS SERPINC1 RNASEL MFSD6L ZNF641 POLDIP3 HORMAD1 APOBEC3G PILRB PACRG ETFDH ITGAD BEND6 SAPCD2 MT1X SLC9A7 TBC1D4 GMPPB DDX31 AFF3 ARHGAP22 SPINK2 SYNM ZFP57 SLC9A9 SFXN3 CGB3 L3HYPDH AP3S2 NME7 ARMS2 ZNF285 TCEAL2 SCGB1C1 F2RL1 PROCR SULT2B1 STING1 CHODL BIRC7 ZNF185 LMOD3 NTSR1 CLEC4F FAM234B RSRC1 ANKRD65 ATF6B TRIOBP PCDHGA6 COL9A3 DPYSL4 ARSG RABL2A TMEM209 CAPN12 FBN2 CDRT4 SDK2 NOTCH4 NBPF26 DNMBP ATP8B3 PTGS1 FRRS1L CNOT6L ANKRD28 EML6 RBPMS2 CENPA HERC2 NLRC3 TOGARAM2 LIG1 JAKMIP2 TMEM164 SKIC2 PNLDC1 USP40 ARRDC4 CUL7 DIPK1A GCC2 NIPSNAP2 CRAT POPDC1 MTG2 PEAK1 NDUFAF8 MIIP MEI1 PLCD3 ZNF260 FLVCR1 ACAD8 GPNMB DAGLB FAHD2B TEX264 JRK HRNR COPG2 LPIN2 RBP5 RCL1 LILRA2 TMEM18 CDK11B RHOD TMEM170B NMRK1 GSTM3 TWSG1 TREML4 NUP85 PADI6 ATP5IF1 APTX FAM117B SPATC1L MAST2 COPA KRT7 GBP7 SLC15A1 SH3RF3 DCAKD ACTR8 IGFBPL1 ZNF124 DDTL PROCA1 C8B GNAO1 SLC24A3 MINDY4 SLC41A3 INO80E RRM1 ST8SIA1 QSOX1 NSUN6 SMG5 RBM44 PNMA3 KLRC1 PNMA8B CABCOCO1 LZTS1 BARD1 HAVCR1 POU2F3 C1orf21 STYX NEK4 TOB1 ADAMTSL3 NELL2 IFT38 ZNF107 ACTG1 CLEC4C LYRM9 KCTD8 PNP ZNF534 BCO2 RTN1 MPHOSPH6 CASQ1 SRGAP2 HRAS GALNT18 CAVIN3 TEF DNAJC15 ZNF528 FAM20A ABO PLEKHG3 YIPF5 GEN1 STEAP3 ETV7 HLA-DQA2 UFSP2 UQCC1 POFUT3 UBE2I NCLN STOX1 CEP68 CRIPTO DUSP14 TYMP ARMH4 SCGB3A1 ABHD17C IFITM5 SNX32 MAP3K2 IFIT5 ZNF347 HEBP1 SIGLEC12 NUDCD3 CLCN7 PLEKHG5 TSNARE1 SPRYD4 KAT8 EIF2B2 SIRT5 KBTBD12 SLC38A10 EMC1 LSR RAB6C MRO PARP16 SLC26A1 BDH2 LDLRAP1 TMEM184A NRN1 CFAP70 CACUL1 FOLH1 LYZ UQCC6 ZNF780A H1-7 GTF2H2 CDKL1 CCDC66 RIT1 C13orf42 ABCC3 CLIP2 BEGAIN FFAR4 LRP4 SF3B2 MIER2 LRFN5 PSPH ACTR3C NOMO1 ZNF506 CAPS2 PTGR3 FAM153A NMT2 MLIP PAX8 ZC2HC1A DCT FAM107A TTC4 SVIP GRK4 CXCL12 PKD1L2 APOBEC3D EMP2 PDZD8 CLEC18C RYBP DAPK2 CASTOR1 NAGLU ERFE ACOT2 CSGALNACT2 SPTY2D1 SMTNL1 GINM1 BLM PIGZ INSIG2 SPTBN5 ATP6V1E2 ART3 UTP25 PCNX1 GPRC5C TAF1C C1RL PARP14 RNF182 CSF1 DPP10 NALF2 TLCD5 ICA1 AS3MT C17orf107 SUCO TMBIM1 PPFIA1 CRMP1 HS6ST3 GNG10 BHMT2 CNRIP1 POLG2 IFI27L1 SLC6A1 TSPYL5 HBZ TIMM10 NEK6 CEACAM19 SLC15A2 GSTZ1 H3C6 LAMB1 ANO5 OFD1 HSPA12B DMRTC2 GPR17 IL15RA SIVA1 MXRA7 USP6 PEX6 MPZL2 HSBP1L1 SARDH DNASE2 NMUR1 SLC1A1 SLC68A1 RBM20 DRC8 CD274 PNKP CISD2 ALDH7A1 PHYHIPL FOXI1 THOC3 ATP12A CD55 ACSM1 RPA2 LMF1 ZNF132 PSMG4 CCDC57 VPS33B BEX1 VIPR2 UPB1 AP4B1 SCFD1 MAPK12 IMPDH1 S100B ERVFRD-1 SIRPB1 TMEM176A SERGEF SLC36A1 ERCC2 IFT88 MGMT ZNF302 PLXNA3 NDUFV3 RCVRN GJC1 FAM177B DEF8 TUBB2A RBP1 SPSB2 DNAH7 SNX11 STAT4 POLM VNN2 PROK1 SDCCAG8 NDUFA10 CA6 LPAR1 KCP NPIPB7 PIERCE2 CCDC110 TACSTD2 EMC9 COG6 BHMT SLC9A3 DAXX STEEP1 NSUN7 PLXNA1 USP47 GSDMA URAD SEPTIN12 MAP2K5 TNNI1 MAP7D1 LGALS1 DOP1A ANKRD33B PKP3 FAM3A ATP10B RFX7 BOP1 TRIM22 ZNF555 COL24A1 SMARCB1 AP3M2 PIAS1 PAQR6 MSH4 TMEM50B WDR18 MTMR6 SH3BGR TRAPPC12 SYNRG ATP6V0E2 ANKRD34B CCDC7 SNX7 NTPCR ARHGDIG ERAP2 TBX10 VCPKMT ANAPC13 SLFN5 SLC25A41 SEC31B MSH2 NKTR MRPL43 TAS2R14 FAM170A A4GNT POM121 FAM174B ZRSR2 MTMR2 ALS2CL RHBDF2 ANXA5 ATG10 DENND4B NUP107 CEP170B TIPIN CHST8 ADAMTSL4 COL21A1 FAM229B MRI1 TDRD5 ITGB6 PRR12 AMT NBPF10 CLEC18A TPK1 KIF6 ADH1C CWC15 NHSL1 HNRNPA1L2 WDR5B PHACTR4 FAM107B TRIM4 TONSL NAPRT DLGAP1 ALG12 TSPAN10 TBKBP1 CMTM7 CCDC152 CTSW RILPL1 PBX1 SALL4 WDR6 CDH24 POU5F1 TSPO RASD2 LYRM4 ERCC3 MRPS7 SPATA32 MAMSTR ZNF708 GOLGA7B TMEM176B AMPH ACHE TNIK PRICKLE2 RASAL3 PCSK9 SPDYC BTNL3 LMF2 ARL17A CDK3 MGRN1 NTAQ1 MTNAP1 PIDD1 BAIAP3 GATM TTC3 CPS1 SUMF1 CFAP57 LGI4 GRK3 LRRC8B INPP4A PPM1M AIG1 NCBP2 CHPT1 ORMDL1 MASP1 SND1 CWF19L1 IDH3A RNASET2 LDHC LGI2 ITGB5 TMEM38B FAM120B COA1 NUP54 LAP3 CBR3 SELENOW DHRS11 RGS5 GTSF1 BIVM CDHR3 MAPT NEK3 TMEM98 CLDN15 ZNF33B ESPN TMEM144 PARP10 ASTE1 KDELR2 CTNND2 WDR25 WDSUB1 CDH6 NPHP3 RBCK1 NPIPB9 MAN2B2 CYTL1 C19orf33 LPIN3 NOP10 SCN5A NOAZFP DEMA1 RAD51C DSCC1 TDRD6 SDK1 FN3KRP TIGD7 HPCAL4 SP1 AADAC TRAF3IP3 ERP27 SLC26A8 RGS19 ENGASE TIMM44 MASTL RWDD3 CNOT9 MRGPRD NDUFS5 IFT74 VEGFD C4BPA PNKD FAM228B RPH3A CRYZ FOXRED1 ART5 SMIM24 WARS1 NMRAL1 LDAH HIGD2A MCOLN2 NALCN ZNF554 NPHP4 MRPL39 FOXRED2 LMTK1 CHDH TMOD2 CTSH RBMS2 NDNF BBS2 MYLK4 PDCD6IP SLC22A5 AKAP3 TIGAR SEMA6C LIMK1 CCDC50 TCF19 APOL4 ATP23 SCX POLR1A SMIM1 LRMDA RBM6 DCAF4 KCTD13 ENO3 SMYD4 CHST2 DUXA WARS2 PRH1 SLC1A7 RNF123 TSPAN9 C1QL3 ZNF30 C9orf78 TBCE SRD5A3 MRPL48 CD52 ATOH7 ELAC2 DOCK3 CC2D1B VPS28 CHRNE RNASE4 TBC1D3L TMEFF2 PIN4 HSD17B14 NYNRIN PLA2G12A GPR108 MMP24OS DHRS7 CCDC80 WNT2B XKR9 CXXC4 ANTXRL IZUMO1 CNR1 ZGRF1 SLC5A11 LRR1 TM2D1 CTRB2 MARCHF2 LURAP1 DPF3 TRIP4 ANKRD54 RRP12 EIF3B AQP3 G6PC2 TRMO DDX11 KCNK13 CCT8 SNX16 MTRF1L CHRNA5 PSMF1 MAPDA TAF1B PNMT PET100 SRR ARG1 COG5 SNAP91 TRMT112 CCHCR1 COPB2 ALOX12 BLTP3A ABTB2 IMMT C4A PLXNA4 SCAMP5 PLCL1 UPK1B XRRA1 MAP3K6 EPHB1 NUDT13 KIF16B TPRKB GLTP FAM9C L1TD1 TMCC2 CYB5D2 WDR73 STRN4 ZNF786 YBEY AIF1L PROSER3 LRRC15 FAM221A C2orf72 HEPHL1 DMTN DECR2 GPX7 SLC38A11 MYEF2 DISC1 ULK3 NDST1 STYXL1 PMEL PCP2 SMDT1 PFKL ZFAND2A RBM18 CFHR1 TBC1D7 IL17RA ELFN2 ALDH16A1 GEMIN7 NT5DC3 MORN1 CENPU SLC12A6 HDHD2 ZNF500 MYOF VAMP1 MTSS1 DYNLL2 SLC35G1 WDR97 PERP CD40 DROSHA CCDC154 EFNB3 NXPE3 LARS1 SSC4D CDC16 UBE2Z PRPF4 SLC47A1 BMPR1B LYNX1 CERKL FBLN5 OCLN USP36 DUT H3-3A MS4A14 GIMAP8 HIP1 ZSWIM7 DNAAF9 GNLY DPP6 MC1R BSPRY ANKRD18A ZDHHC2 FARP1 FRK SCRN2 PEPD LAPTM4A CES1 STEAP1B ZNF8 CCDC200 CCDC137 CCDC40 TMEM231 PDSS2 RPS28 STK24 TAPBP SPC25 NEK10 BCAT1 TMEM89 MTG1 FLCN GLIPR1L2 SPDYE18 TMEM91 LIPN WDR45B LACC1 D2HGDH CCDC175 EPSTI1 SPAG7 DRC4 GPC6 NUDT12 MXRA5 SNX27 FBN1 PFDN1 FOXD4L1 SLC25A15 KNSTRN GAS2 KREMEN1 ALKBH5 DNAAF11 LRRC37A2 MYOM1 CYP27A1 AMIGO1 REEP1 FIGN NUP42 MZT2A TYW1B ZNF502 HAUS1 LIAT1 DHRS4L2 DCAF16 FAS SUMF2 MVK GAA LBR SLC22A31 FAAP20 CALCRL CASP8 PAK6 GSTM5 BACE2 MLF1 C1QTNF4 ZKSCAN7 MERTK ITGA1 TRIB3 ARL14EP AMDHD1 GNB4 RNF26 TIMM17A GRTP1 HOXA2 ITGA2 CARS2 AFG2B GBP3 KHK NAPG CTSF CYB561D2 ZNF496 ZNF630 FMN1 ARHGEF19 MX1 PLA2G4B ADAMTSL5 ARL16 ZNF211 VKORC1L1 ANAPC4 LSG1 CDC7 SFTPD SCO2 FAHD1 ADAT1 C1QTNF2 CFAP410 RNGTT FBXL6 LIN7B ZNF501 ESCO2 ATIC MAST4 XRCC1 TMEM9 PLOD1 DDO HRH4 IGSF22 PCDHA4 MVB12A ABCA7 RPL3L TBC1D22A CCR1 CNTF SCGN ZNF208 SELENOM SULT1A2 RPS23 MOXD1 EPS15 JHY MYO1B SMARCE1 VARS2 LCA5L HSPB3 PANX1 PILRA ZNF232 ATOH8 ZNF181 LARS2 ELP3 KLHL35 SPSB1 ZNF223 U2AF1L4 CLDN7 FLYWCH1 LY6G5C DDT SNAPC1 HLCS WFDC3 SETD9 TAF9B TAS2R4 SPDYE5 TMEM92 PLEKHG6 PLPP6 ZNF793 MARCO AGAP4 RPAP1 HSPG2 ZNF257 GUF1 TMEM45A BCR MTAP DGKQ PPP2R3C SMC2 HYAL3 MCFD2 ZNF100 MED16 LAMA3 PPIL1 CEP63 A3GALT2 KLK5 USP39 IPO8 ZNF717 TVP23B RASGRP3 KCNG2 RPL9 HLA-DRB5 MARCHF1 HLA-DOB LPIN1 SLC52A2 MAB21L4 SYCP2L CNP NCAPH2 DBF4B TAGLN C1GALT1 PPIL2 STK33 CNTROB ARHGAP19 SSBP3 FHIP1B PDZK1IP1 RNF150 SAAL1 TRIM63 WNT3 TLE5 NCAPD2 ZNF283 SIRT3 GSTT2 PPWD1 TMEM161A ZNF814 ZNF584 NBEAL1 CCNO VXN ARSB SLC39A10 EPHB2 TTC32 ZNF740 FLG LEFTY1 B4GALT7 ZNF322 SPATA20 MRPL21 CHURC1 CORIN LARP1 ADGRF4 TBC1D9 ENDOD1 EIF3C URB1 CMBL KDSR SIGIRR TTLL5 RNF39 SAXO6 LSAMP RIC8A ZNF429 H2BC5 TOMM7 CSGALNACT1 KHDC1 CERS4 SYP TRIM66 PRMT6 CATIP KIAA0753 LGALS9 FAM178B IQCN ZXDC PLCH2 CLIP3 GTPBP8 SERPINF2 MYLK2 BTN3A2 ACTA2 CD300LD RCHY1 AK9 POLR3K CPT1B SLC26A11 RGCC NOS2 PPME1 PKDREJ BSG COMMD2 TBX6 GTF2A1L GPR146 CTXND1 ACTN3 PIGM LTK STARD10 LRRC57 PCGF3 DHFR RNF213 WASF1 CYP2B6 IGFBP2 MED15 HAUS4 TEN1 ANPEP LTBR IRAK1BP1 CILP2 PXYLP1 SMIM10L1 AHI1 PIAS3 SCN9A AGA FNDC9 ARSA PRSS53 MAPKAPK5 PTTG1IP SLC25A30 SARS2 TENM1 AFAP1 GLRX5 HDAC10 KLRK1 HAP1 MED28 ECRG4 ARL17B NTN1 MRPL42 CENPQ KLHL30 LAMC1 ZNF600 ST7L STX1B OGFR RGPD8 LHX4 CCDC25 ARFIP1 P4HA3 CDC26 MAP1LC3A ZNG1A OSGEP CYP26B1 SPINK5 BANF2 DRICH1 KLHL42 SIRAL2 RABEPK RHD MRPL51 MAP7 NEBL SERF1A DPP7 KRT23 ZNF589 NAGA TMEM151B ARR3 HPSE2 KIF21A TPM1 SMIM22 DUS3L GOLGA6L9 PPP1R17 TYW1 AP4M1 CSTB GABPB1 ITGA7 GLB1L GRHPR WDR59 TRIM37 LGALS2 PEX11G BEX2 ADK CENPX MCM8 SLITRK1 POGLUT1 ESPNL SPTA1 SDSL CASP9 CCDC163 BAK1 CBLN3 UCHL1 GUSB ATP9B PFN2 HPR IFT46 TSFM ANKK1 INSL3 PFKFB2 CHMP4C SPOCK2 NECTIN2 BLOC1S2 THBS4 TMC6 HAGH CARD9 EIF2D IQCB1 CLDN11 TGFBI HTATIP2 CNTN4 WFIKKN1 ALG1L2 F2 SURF1 NIPAL1 TOR3A IRS1 ZNF263 GNB3 GGH HEATR3 COL15A1 UBE2U PODXL2 ZNF205 NSUN2 PDF TAS2R60 SUDS3 UBE2QL1 KCNS3 ABCC8 ZNF772 IFT27 TRMT44 ZNF660 S100A16 MRPL35 MIMS2 NELFCD SHTN1 LNP1 PTN SLC25A34 MFN2 PIP5KL1 NUTM2E TRMT61B DNAAF3 PEBP4 SIGLEC14 COL23A1 TRIT1 DHRS9 MSH3 AANAT MKRN2 NSA2 FPGT YEATS4 ARPP19 MED24 QRSL1 LGALS9C SGCD RASA4B UGT2B4 CPSF1 ZNF37A VANGL1 PYURF CYP2D6 MED22 SCARA3 SLC44A5 F8A1 CISD1 ILRUN GPR27 C5orf22 SYPL2 APIP SEC14L3 NFXL1 LRPPRC ZP3 MEGF9 IL27RA B4GALNT3 CHRAC1 FAM149A NOD2 GSDMD ARHGAP42 BCLAF3 GNPTAB AOC1 LY75 SLC35F3 PPID COQ5 CLCN4 MRPS10 SMIM19 CHRDL1 FLACC1 CAAP1 EXO5 NUTM2A CCL23 FAM228A INTS1 PM20D1 GNA11 CCDC125 CD38 POU4F1 CAMSAP3 TMEM225B CNIH4 CIB1 SLC1A2 STEAP2 RASIP1 CRHR2 GTF2H1 RHPN1 H1-0 DDX5 SEC23B RPS6KL1 ZFYVE19 EFHC2 GALC SMUG1 FRA10AC1 PSORS1C2 AMH XRCC3 MT1A EDEM2 WHAMM GET1 EGFL6 CCDC77 ASAH1 HIBCH AGAP9 CLIC3 NME6 CHRNB1 TMED6 SRD5A1 NBPF15 SLC12A1 TBC1D9B ZNF391 CD151 ARFGAP3 PARD6A NUPR2 TMEM187 RFT1 LRRC34 DOK7 ITPA CITED4 C11orf21 FDX1 FAM216A MOSPD2 EXOSC6 ARMC10 RSPO1 TXNL4A EPCAM PTEN POGLUT3 FBF1 RALGPS2 RHOH NDUFAF1 PSORS1C1 ZNF160 CHST9 BLK FTCDNL1 MGAT3 CPA5 SMU1 TMX1 CLTCL1 MAP9 NAXD CIAO3 MRE11 ESRRB NUTM2B CHN2 ENC1 SRGAP2C LINS1 RAB24 STON1 RIBC2 SLC27A6 SGCA CDK10 SLC35F2 SLC45A4 SLC5A6 PLA2R1 AKIP1 RAB29 TACC2 NCAPG2 TRPM5 ASAH2 C12orf75 CD244 EML3 PPCDC RGL3 GSTM1 CYBRD1 IL20RB PCSK2 EYA3 HSD17B13 FAM241B COL4A3 ANGEL1 SRGAP3 TREX1 MIPOL1 REPS1 CYP2D7 CNGA3 NFYA PSCA BPHL IKBIP TESK2 ZNF273 RBM19 CTNNA1 SMCO4 RALGAPA1 TPBG MDH1 SGIP1 UBXN2B NIPA1 TTF2 GOLGA8O ZNF155 PPP2R5A DNA2 CCDC90B TP53I3 C20orf96 HMGXB3 RSPO4 NLRC5 WDR45 ERV3-1 CIMIP2A POLR1B C4orf33 PLD6 UAP1L1 SOWAHB MYCL GATC KCNK17 THOC5 MCF2L RHCE AGAP6 NIPSNAP1 LIPA IMPA1 ZDHHC21 DOK5 EIF2AK4 SH3TC2 DCTN5 DYRK4 ARPC5 ZNF670 PAPSS1 BRD7 PLGLB1 SNX10 XKR3 CYP4A11 ATP7B ACSM6 CNDP1 VPS13A ZSCAN23 PDE9A ABCC5 ZNF880 TTC24 CARD10 METTL6 SH2D3A RAB3IL1 DAP TMEM221 RCCD1 WASHC2A SETDB2 FCGR2C WRAP73 NOXA1 CCDC122 HOXA1 TDRKH GNS GYPC SLC46A3 CCDC93 ZNF419 BNIP1 CAST DALRD3 BTBD16 TEKT3 UBXN6 ENOSF1 SUSD1 FCRL5 PDE1B ZNF266 CENPV ADGRA3 IGHMBP2 GLMP CTNS LRRC36 CCL4L2 WSB2 A4GALT GDPGP1 TENM4 KCNE3 MPPE1 ETV2 C12orf43 MRPS9 ACTR1B TREH HTR6 SAMM50 ETFA EPHA1 ZNF761 FAM180A GSKIP ZNF83 FBXO2 NUP43 GSTT2B ZNF254 CLDN4 SHPK CAPN8 FOXQ1 PSMG1 FAM184A PCGF2 MICA HLA-C CTSB JAG2 TAS2R43 CD82 VSX1 SPTSSB PHYH LRRC27 ZNF550 PSRC1 PLPPR2 TPSB2 FTSJ3 CLEC4G TMEM80 SF3A3 TMT1B KRABD2 CRACR2B LCN8 MICB CCDC32 MAPK4 USP15 SERPINI1 GBA2 GRIK4 TCN2 PRKAR1B ZC3H3 SLC2A12 PAK4 EPS8L1 CIAO1 MRPL19 PRPH2 IRF5 CXCL16 SLC13A4 CNKSR1 INPP5B SIMC1 CDCA7 IRF6 PRDM15 GAREM2 PRKAR1A ZNF404 HLA-DQA1 SLC6A12 ZFP69 FHL3 POLI TM7SF3 SLC2A11 MORN4 RPL12 SH3BGRL KLHL36 KIAA1143 CLCN1 NT5C3B OPN1SW PLXNB3 TRAPPC4 CLXN SLC1A4 VKORC1 QSOX2 RAP1GAP GTF2H5 BORCS7 TAPBPL SH3BP2 ZNF79 IVD THEM4 SHROOM1 GXYLT2 NMNAT3 TRPV3 HLA-A FIGNL1 DACT2 KLHDC7A FBLL1 SEL1L3 CAMLG RBM23 SLC66A3 LYG1 KLHL2 RPS16 CDA SURF6 RXYLT1 GSK3B C2CD5 OPN4 TMEM63C ZNF415 CRELD2 LCN12 INCENP STON1-GTF2A1L KCNA2 NUDT14 VSIR CRLF3 KIAA1549L CENPP TNFRSF10C PIGB RGS14 PITRM1 CACNA1F RSU1 ADAM32 TAMM41 ANP32A LIG3 CZIB ZSCAN31 GALNT3 TCTN2 ERAP1 TMEM220 NPRL3 ZFP90 SERPIND1 TACR1 RAD9A B3GALNT2 FZD3 DPH1 DYNLT2B HLA-DRB1 RWDD2B LRRCC1 TMEM94 EBPL ITGA9 METTL27 CPSF2 PWP2 SAMD12 ZKSCAN2 ZNF804B RAB3IP KANSL2 DRC7 ATF7IP2 SMAP1 NBAS XCL2 NEDD1 MAP3K11 SMOC1 DRAM2 HM13 MMEL1 ANKRD34C FKRP DDX25 LRRC61 SNAP25 DMKN RPS6KC1 QDPR FOXI2 ANKRD9 PYROXD2 FGF13 LRRC19 STMP1 DISP2 CLEC1B RAB15 ZNF333 TMEM14A CEP104 THAP5 CD79B ROBO3 LRRC37A LRRC23 ZNF718 PRELID3A SLC28A3 LRFN4 NAT16 DEK DMAC2L DPY19L2 LEPROTL1 KNOP1 PNRC2 NRG1 DIS3L BEX5 LRRIQ3 SH3BP1 PIGN ANGEL2 SERTAD2 ALDH9A1 TRIM7 SOHLH2 PYGB MGME1 METTL18 MAP1B CELA1 PKP4 PALD1 KLRG1 EEF1AKMT3 BEAN1 PYCR2 FLNB NUDT7 HTRA3 ZFYVE27 AMIGO2 WASHC2C PGAP3 HMGN4 ZNF575 MCC SUSD4 GCDH HINFP NDUFAF6 MIF DHX32 DKK3 PIK3R4 SLC17A5 CLN6 GALNT17 IL17RB DIPK2A H3-5 HAGHL IFT56 ZNF559 DEFB1 CYP4F11 RIMKLB KCNC4 TPST2 PTPN5 FAAH SCAPER PTPA TMEM230 NBPF3 SLC25A27 ITGB3BP NUS1 SPAG1 IFI27L2 HIF1AN DNPH1 UCP2 LCLAT1 DNAJC18 SLC67A1 SIPA1L3 ITGB8 CPNE1 C2CD2L BTNL8 ATP8A2 CLDN10 COCH CAPN9 ULK4 MDGA1 PEX7 LACTB GGTA1 NIPAL3 GEMIN8 CASP7 ELOA DGCR6 PICK1 EPS8L2 ANKLE2 JAKMIP3 ATP6V1D ACSM5 NARF CFHR3 RIMS1 ADHFE1 NAAA TMPRSS9 ADH4 ZNF215 CCDC24 PCBP3 FDFT1 POMZP3 CDCA7L TMEM87B WASHC1 CALHM6 POLR2D CCL28 CATSPER2 SEMA3E PDCD1LG2 SNX19 UROS MAN2C1 POPDC2 RHBDL1 SIRT6 SH3YL1 TMTC4 KHNYN MMP27 AK5 THUMPD3 RNF215 SCUBE2 APAF1 ADORA2B CBFA2T3 PARVB CEP57 PWP1 ENDOG NPC1 EEF1AKMT2 ZNF605 CFAP251 TPSD1 KCNAB3 ANKLE1 ZNF626 GCAT SLC6A11 SPPL3 GDF6 KSR1 ACCS TOX SMTNL2 SLC20A2 RFX8 RNF207 KALRN GNMT CNOT8 SVBP ACOT7 ZFP30 ZFP28 DSCAML1 DIP2A KLHL5 ZNF334 ZFP92 ORAI2 ARVCF PHOSPHO2 FADS1 EVPL RNASEH2C PAQR5 SLC29A1 NCMAP HLA-DQB2 CDC42EP1 CBY1 POLG LYSMD4 SNX31 OCEL1 DNTTIP1 STX2 SLC35E2B GNA12 SLIT1 PIP5K1B DYNC2I1 CCDC116 TMBIM4 NUCB1 GRAMD1C CKAP2 RPP14 NCKIPSD MTERF4 MLST8 NPIPB2 PPP1R14C SHMT1 ASGR2 FANCG LYN POC5 EXOC3 GATAD1 SFXN4 SPON1 CCDC82 SLCO3A1 IL17RE NPIPB12 FADS2 GTF2IRD2 MYCBPAP LIPT1 CDC25A TMEM45B GATD3 SMIM20 ERCC6L2 ATP5MC2 LRRFIP2 TRIM69 NT5DC1 GFRA2 UROD SAMD9L SERINC2 CLEC12B EPHX2 RPSA PPA1 KANSL1 MEIKIN PIGP PLCD4 PLEC HSD17B12 ALDH8A1 LYAR PDE8B SLFN12 ADAMTS17 ZNF586 HOXB2 PRMT5 HOMER3 SULT1C2 SYNJ2 DEF6 ROGDI PYROXD1 NCSTN TMEM116 SV2B RNF112 TBC1D3D AMACR ABHD11 ACP6 CDK5RAP3 LAMC2 ITPRIPL1 YWHAZ CBX6 CPLX1 TASOR GABRR1 TCP11L1 SPATA7 MYRF TMEM106B FAM47E PNLIPRP2 CNGA1 CRACD CHI3L2 ZNHIT6 KRI1 VPS53 TWIST2 B3GNT3 TUSC1 CEP192 TNFAIP6 CDIP1 NFRKB SACK1F ELP5 DCBLD1 SIGLEC16 MYO19 PAOX PGGHG AFAP1L2 MTUS1 MISP3 OTOGL CHIA A1BG LIPC HID1 ZNF320 CDK2AP1 C6orf62 SLC25A53 CGGBP1 MRPL34 ARPP21 ZNF213 GALR3 OR7D2 QRFPR MYO18A IBA57 DIRAS1 REEP6 UNC5B NUDT8 TSPYL1 NIPSNAP3A ZNF195 AVEN ATF1 OPRL1 ANKRD36B ATP1A4 KCNJ5 RBL2 PMS2 GCNT2 HLA-DMA TOR1B SEC11C MYO15B NME1 RRP8 TOX4 MYRFL HAS1 TLE6 CLEC12A SNRNP25 SPG21 CTNNAL1 ABHD12 CHST13 HLA-DQB1 EML1 NEIL2 MYOM2 CPAMD8 BBS1 ACKR1 MGST3 HKDC1 ATP6V1G2 SRA1 GNPDA2 SYTL4 ASB4 ALDH4A1 MRAS LRRC47 RMND1 SLC25A51 RAPGEF3 EFTUD2 AP1M2 ANKRD42 SERPINB6 TMED8 ZNF454 AP3M1 TMIGD3 PRPSAP2 ANXA3 SMPDL3B EPB41L4A CAT GM2A FNBP1L COLQ PRR4 LIMD1 VSIG8 SNAI3 FABP2 LRCH4 FAAP24 MINAR1 CABLES2 NUDT2 ENPP5 ADAD2 NGEF FBXW8 ARHGEF7 PROB1 MRPL18 RTL5 SLC71A2 SORT1 TMC4 KCNK5 NBPF12

Column: mmc7.xlsx-Table_S8-Unnamed_1
Genes (34): IL20RB SVIP ZNF215 NAGLU FLVCR1 SUMF2 CLEC4F NEK4 CSGALNACT1 ZNF347 EPS8L1 STEEP1 NCAPD2 MAN2C1 SNX32 HEATR3 SHMT1 DRICH1 AOC1 POM121 ENPP5 TMEM176B FAM216A SLC22A31 AMPH TMEM176A NOS2 GAS2 PTPA SCGB3A1 TRIM63 RNGTT GAREM2 PLCD3

Column: mmc11.xlsx-Table_S12-Unnamed_1
Genes (33): RGS19 SHMT1 SORT1 POFUT3 STEAP3 ZNF155 TPRKB MARCHF1 ENO3 DDTL EIF2B2 ATP6V1E2 NPC1 MIF TOGARAM2 ARL14EP ZNF283 TCTN2 DACT2 TM2D1 MTERF4 DDX31 EML1 CLEC12A CLEC12B OPRL1 CLEC1B GSKIP PPP2R3C D2HGDH RNF207 NPR2 C5orf22
